Paper: PMC6363099
Gene lists read by software from the paper's tables and supplementary files (Rummagene). Names were converted to human gene symbols, whatever the organism studied; row order is not kept.

Column: NIHMS81493-supplement-Table_S6.xlsx-Homeobox_Genes-Genes
Caption: transcription factors, and epigenetic complex showed differential expression between the 2 subtypes (Figure S4F; **Table S6**)
Genes (25): POU4F1, HOXB3, HOXB4, HOXA13, PBX3, IRX5, ZFHX3, HOXB9, HOXB8, HOXA11, HOXA9, HOXA3, TGIF1, HOXA5, HOXB6, HOXA10, HOXA4, IRX3, MEIS1, HOXA6, HOXB7, NKX2-3, HOXA7, HOXB2, PBX2

Column: NIHMS81493-supplement-Table_S6.xlsx-Complexes-Genes
Caption: transcription factors, and epigenetic complex showed differential expression between the 2 subtypes (Figure S4F; **Table S6**)
Genes (22): PIWIL4, PKN1, MACROH2A2, H1-3, APBB1, RPS6KA5, PRKCB, HDAC7, GADD45A, CUL1, UHRF1, GADD45B, TLE4, SUPT3H, ACTB, H1-1, PHC2, USP44, CBX2, SMYD3, MST1, H2AC8

Column: NIHMS81493-supplement-Table_S6.xlsx-Transcription_Factors-Genes
Caption: transcription factors, and epigenetic complex showed differential expression between the 2 subtypes (Figure S4F; **Table S6**)
Genes (77): ZGLP1, LYAR, CREB5, ZNF608, E2F2, JUNB, SP140L, TAL1, ZNF518B, LYL1, FOXO1, ZNF334, ZSCAN20, EPAS1, NR6A1, TAX1BP1, ZNF626, ZNF366, E2F5, ZBTB6, RFX8, ZNF780A, ZNF133, MEF2A, AFF1, IKZF2, FOXC1, PLAG1, NR4A2, ZFP36L1, NCOA7, ID1, MECOM, CEBPD, NRG1, ETV5, AHRR, ZNF467, IFI16, ZNF581, ST18, GFI1B, IRF4, L3MBTL4, STAT5A, MLLT3, ZNF804A, HIVEP1, PARP12, ZNF14, FOS, RARA, ZNF721, ZNF107, ZBTB26, SETBP1, KLF1, FOXO3, KLF4, SP110, ZNF300, ID3, BATF3, ZNF524, CAT, NR4A1, IRF7, IRF1, ZNF775, NR1I2, TFB2M, ZNF710, TSC22D4, ZNF713, ZNF385C, PRDM16, DNAJC1
